Paper: PMC9712368
Source: Rummagene, which extracts columns of genes from supplementary tables. Genes are given as human symbols even where the study used another organism, and not in the table's order.

Column: 41420_2022_1269_MOESM3_ESM.xlsx-Acetyl_K_Sites_by_MS-Gene_names
Caption: has been described previously [39]. To detect the acetylated sites of CHES1 in vitro, HEK**2**  Supplementary table 2
Genes (13): ADAM30, BSN, CEP128, DLGAP5, FLG, FOXN3, HNRNPM, KLB, PCIF1, RAPGEF1, RBM14, SACS, SREBF1

Column: 41420_2022_1269_MOESM2_ESM.docx-0-Genes
Caption: Total RNA was extracted using RNAiso Plus (9**1**)  Supplementary table 1
Genes (5): FOXN3, MMP9, PDGFD, SIX2, SNAI1
